Paper: PMC9508253
Source: Rummagene, which extracts columns of genes from supplementary tables. Genes are given as human symbols even where the study used another organism, and not in the table's order.

Column: 41467_2022_33079_MOESM3_ESM.xlsx-Summary-Unnamed_0
Caption: conventional SGs by mass spectrometry analyses after isolation of these granules (Supplementary Fig. 3a, b)28,5**1**  Supplementary Data 1
Genes (922): AAAS, AARS1, AATF, ABCD1, ABCD3, ABCF1, ACBD5, ACIN1, ACLY, ACOT9, ACP1, ACSL3, ACSL4, ACTL6A, ACTN1, ACTN4, ADAR, ADARB2, AFF4, AFG2A, AFG2B, AGO2, AGPS, AHCTF1, AHCYL1, AKAP13, AKAP8, ALDH18A1, ALDH3A2, ALDOA, ALPP, ANAPC7, ANKFY1, ANKHD1, ANKRD11, ANLN, ANP32E, ANXA2, ANXA6, AP3B1, AP3D1, AP3M1, AQR, ARHGEF1, ARMCX3, ARPC1B, ASCC2, ASCC3, ASNS, ASS1, ATAD1, ATAD3B, ATIC, ATL3, ATP2A2, ATP5F1A, ATP5F1C, ATP5MF-PTCD1, ATP5PO, ATXN10, ATXN2L, AURKA, AURKB, BAG2, BAIAP2, BAIAP2L1, BANF1, BAZ1B, BCAS2, BCLAF1, BLM, BMS1, BOP1, BRIX1, BUB3, BZW1, C1QBP, CALR, CAMK2D, CAMK2G, CAPRIN1, CAPZA2, CAPZB, CASC3, CBX5, CBX8, CC2D1A, CCAR1, CCDC137, CCDC77, CCNT1, CDC27, CDC5L, CDC73, CDK1, CDK5, CDK9, CDKN2A, CDKN2AIP, CEBPZ, CELF1, CENPF, CFL1, CHD1, CHD1L, CHERP, CHUK, CKAP4, CLASP1, CLASP2, CLK3, CLNS1A, CLPB, CLPX, CLUH, CMTR1, CNOT12, CNOT2, CNOT9, CNP, COASY, COIL, COL12A1, COL4A2, COMT, COPB1, COPB2, COPE, COPG1, CPNE3, CPSF1, CPSF2, CPSF3, CPSF7, CPT1A, CSDE1, CSE1L, CSNK1A1, CSNK2A1, CSTF1, CSTF2, CSTF3, CTNNA1, CTNND1, CTPS1, CTR9, CUL4A, CWC22, CYB5R1, CYC1, DARS1, DAZAP1, DBT, DCAF13, DCP1A, DDB1, DDX1, DDX10, DDX17, DDX18, DDX20, DDX21, DDX23, DDX24, DDX27, DDX39A, DDX3X, DDX41, DDX46, DDX47, DDX5, DDX51, DDX52, DDX54, DDX6, DECR2, DEK, DHX15, DHX30, DHX33, DHX36, DHX37, DHX38, DHX57, DHX9, DIS3, DKC1, DLAT, DMD, DNAAF5, DNAJA2, DNAJA3, DNAJB11, DNAJC10, DNAJC11, DNAJC13, DNAJC7, DNTTIP2, DRG1, DSTN, DYNLL1, EBNA1BP2, EDC3, EDC4, EEF2, EFTUD2, EIF2A, EIF2AK2, EIF2D, EIF2S3, EIF3A, EIF3B, EIF3C, EIF3D, EIF3E, EIF3F, EIF3G, EIF3H, EIF3I, EIF3K, EIF3M, EIF4A1, EIF4A2, EIF4A3, EIF4B, EIF4E, EIF4G1, EIF4G2, EIF4G3, EIF5A, EIF6, ELOC, ELP1, EMD, EMG1, ENO1, ERC1, ERLIN1, ERLIN2, ESYT1, ETFA, ETFB, EWSR1, EXOSC1, EXOSC10, F2, FAF2, FAM120A, FAM120C, FAM91A1, FAR1, FARSA, FASN, FBL, FDFT1, FEN1, FHL2, FIP1L1, FKBP4, FKBP8, FLNA, FMR1, FNBP4, FNDC3A, FNDC3B, FSCN1, FTSJ3, FUBP1, FUBP3, FUS, FXR1, FXR2, G3BP2, G6PD, GALNT2, GAPVD1, GAR1, GART, GCN1, GEMIN2, GEMIN4, GEMIN5, GET3, GIGYF2, GMPS, GNL3L, GOLGA2, GPATCH8, GRSF1, GRWD1, GSDME, GSPT1, GSTK1, GTF2I, GTF3C1, GTF3C4, GTPBP4, H2AC20, H2AZ2, H2BC18, H2BC21, H3-3A, H3-7, H3C15, H4C1, HACD3, HBS1L, HDAC1, HDAC2, HECTD1, HELZ, HELZ2, HERC2, HLTF, HMGB1, HNRNPA0, HNRNPA1, HNRNPA2B1, HNRNPA3, HNRNPAB, HNRNPD, HNRNPDL, HNRNPF, HNRNPH1, HNRNPH2, HNRNPH3, HNRNPK, HNRNPL, HNRNPLL, HNRNPM, HNRNPR, HNRNPUL1, HP1BP3, HS2ST1, HSD17B10, HSD17B12, HSD17B4, HSDL2, HSP90AB1, HSPB1, IARS1, IBTK, IDH3A, IDH3B, IFI16, IFIT1, IFIT2, IFIT3, IGF2BP1, IGF2BP2, IGF2BP3, IGHMBP2, IK, ILF2, ILF3, ILK, IMMT, IMP3, IMP4, IMPDH2, INPPL1, IPO4, IPO7, IQGAP3, IWS1, KDM1A, KHSRP, KIF2C, KPNA6, KPNB1, KRR1, KYNU, LACTB, LARP1, LARP4, LARP4B, LARS1, LAS1L, LDHA, LENG8, LEO1, LMNB2, LMO7, LONP2, LPP, LSM12, LSM14A, LUC7L2, MACROH2A1, MAGOH, MAGOHB, MAK16, MAN1B1, MAP4, MAP4K4, MAPRE1, MARF1, MARK2, MBNL1, MCM2, MCM3, MCM4, MCM5, MCM6, MCM7, MCRIP2, MDC1, MEPCE, METTL13, MGST1, MGST3, MID1, MIOS, MKI67, MLF2, MLLT1, MMS19, MOCOS, MOV10, MPHOSPH10, MRE11, MRPL15, MRPL38, MRPL4, MRPL44, MRPL50, MRPS16, MRPS17, MRPS18B, MRPS2, MRPS22, MRPS26, MRPS34, MRPS35, MRPS7, MRPS9, MSH6, MSI2, MTA2, MTARC1, MTARC2, MTCH1, MTCH2, MTHFD1L, MTIF2, MTREX, MTX2, MVP, MYBBP1A, MYPN, NAP1L1, NAT10, NAV1, NCAPD2, NCBP1, NCOA5, NDUFA10, NDUFA9, NDUFS2, NFKB2, NFX1, NFXL1, NGDN, NHP2, NIFK, NIP7, NIPBL, NIPSNAP1, NKAP, NKRF, NMD3, NMNAT1, NOC2L, NOC3L, NOC4L, NOL10, NOL11, NOL6, NOL8, NOLC1, NOM1, NONO, NOP14, NOP16, NOP2, NOP56, NOP58, NPM1, NPM3, NSUN2, NTMT1, NTPCR, NUCLEOLIN, NUDT21, NUFIP2, NUP107, NUP133, NUP155, NUP160, NUP188, NUP214, NUP85, NUP93, NUP98, NVL, NXF1, OAS3, OASL, OAT, OGT, OTUD4, P4HB, PA2G4, PABPC1, PABPC4, PAIP1, PAK1IP1, PALLD, PARD3, PARP1, PARP12, PARP2, PARP9, PATL1, PC, PCBP1, PCBP3, PCID2, PCM1, PDCD11, PDCD6, PDCD6IP, PDE3A, PDHA1, PDLIM5, PDLIM7, PDXDC1, PEG10, PELO, PES1, PFN1, PFN2, PGK1, PHB1, PHB2, PHF3, PHGDH, PIK3C2A, PIK3R4, PKM, PKN2, PKP2, PLEKHA5, PNN, POLDIP2, POLDIP3, POLR2B, POLRMT, POP1, PPA1, PPAN-P2RY11, PPIA, PPP1CA, PPP1CB, PPP1R10, PPP1R13L, PPP2R1A, PPP2R2A, PPP6C, PRDX1, PRKAR2A, PRKCA, PRKCI, PRKRA, PRMT1, PRMT5, PRP4K, PRPF19, PRPF4, PRPF40A, PRPF6, PRPF8, PRPS1, PRRC2A, PRRC2B, PRRC2C, PRSS23, PSMA5, PSMA7, PSMC3, PSMC6, PSMD1, PSMD11, PSMD14, PSMD2, PSMD6, PSMD7, PSPC1, PTBP1, PTDSS1, PTGES3, PTPN1, PTPN2, PTRH2, PUF60, PUM1, PUM2, PUM3, PWP1, PYCR3, QARS1, RAB10, RAC1, RAD50, RAE1, RALY, RANBP2, RANGAP1, RAVER1, RBBP4, RBBP6, RBBP7, RBM14, RBM15, RBM17, RBM19, RBM25, RBM39, RBM4, RBM47, RBM8A, RBMS1, RBMS2, RBMX, RBMXL1, RBPMS, RCC2, RCL1, RDH11, REXO4, RFC3, RFC5, RHOG, RICTOR, RIMOC1, RIOK1, RIOK2, RNF213, RNH1, RNPS1, RPA1, RPA2, RPA3, RPF2, RPL10A, RPL12, RPL13, RPL15, RPL21, RPL23, RPL27, RPL30, RPL39, RPL7A, RPL7L1, RPLP1, RPS15, RPS27A, RPS6KA1, RRBP1, RRM1, RRP1, RRP12, RRP15, RRP7A, RRP8, RRP9, RRS1, RSL1D1, RTCB, RTF1, RTRAF, S100A10, S100A4, SAFB2, SAR1A, SARS1, SART3, SCAF11, SEC13, SEC16A, SEC22B, SEC23A, SEC23B, SEC24C, SEC31A, SEH1L, SEMA3B, SEPTIN2, SF1, SF3A3, SF3B1, SF3B2, SF3B3, SF3B4, SF3B5, SFPQ, SH3BP4, SHCBP1, SKIC2, SKIC3, SKIC8, SLC25A1, SLC25A11, SLC25A12, SLC25A13, SLC25A22, SLC25A3, SLC25A5, SLC25A6, SLC27A4, SLFN5, SLTM, SMAD2, SMARCA5, SMARCAL1, SMC2, SMC4, SMC5, SMC6, SMCHD1, SMN1, SMU1, SND1, SNRNP200, SNRNP40, SNRNP70, SNRPA, SNRPA1, SNRPB, SNRPD1, SNRPD2, SNRPD3, SNU13, SNW1, SNX27, SNX9, SON, SPAG5, SPATS2, SPECC1L, SPOUT1, SQSTM1, SRM, SRP14, SRPRA, SRRM1, SRRM2, SRRT, SRSF1, SRSF10, SRSF2, SRSF3, SRSF5, SRSF7, SRSF9, SSBP1, SSR1, SSRP1, STAT3, STAU2, STRAP, STRBP, STT3B, STUB1, SUB1, SUGP2, SUGT1, SUN1, SUPT16H, SUPT5H, SURF6, SYNCRIP, TAF15, TANC1, TARBP2, TARDBP, TBL3, TCERG1, TCOF1, TDRD3, TECR, TES, TFAP2A, TFG, TFIP11, TFRC, TGM2, THOC1, THOC2, THOC3, THRAP3, TIAL1, TM9SF3, TNPO1, TNPO3, TNRC6A, TNRC6B, TOE1, TOMM40, TOMM70, TOP3A, TOP3B, TOPBP1, TOR1AIP1, TPM1, TRA2A, TRA2B, TRIM25, TRIM26, TRIM27, TRIM28, TRIM32, TRIM47, TRIM56, TRIP13, TRIP4, TRIP6, TRMT112, TRMT1L, TRRAP, TSLIG3A, TSLIG3B, TTLL12, TUBA1C, TUBA4A, TUBB, TUBB2A, TUBB4A, TUBB4B, TUBB6, TUBG1, TUBGCP2, TUFM, U2AF1, U2AF2, U2SURP, UBA1, UBAP2, UBAP2L, UBR4, UBTF, UBXN1, UGDH, UHRF1, UPF1, UPF2, UQCRC2, URB1, URB2, USP36, USP7, USP9X, UTP14A, UTP15, UTP18, UTP20, UTP4, UTP6, VAPA, VARS1, VCP, VDAC1, VDAC2, VPS29, VRK2, VTN, WAPL, WDR12, WDR3, WDR33, WDR36, WDR43, WDR46, WDR6, WDR70, WDR74, WDR75, WDR77, WDR82, XPO1, XPO5, XPOT, XRCC1, XRCC5, XRCC6, XRN1, XRN2, YARS1, YBX1, YBX3, YLPM1, YTHDC1, YTHDC2, YTHDF1, YTHDF2, YWHAE, YWHAQ, YWHAZ, ZC3H11A, ZC3H18, ZC3H7A, ZC3H7B, ZC3HAV1, ZCCHC3, ZFC3H1, ZFR, ZNF207, ZNF326, ZNF598, ZNF638, ZRANB2

Column: 41467_2022_33079_MOESM3_ESM.xlsx-Batch_1-Unnamed_4; 41467_2022_33079_MOESM3_ESM.xlsx-Batch_2-Unnamed_4
Caption: conventional SGs by mass spectrometry analyses after isolation of these granules (Supplementary Fig. 3a, b)28,5**1**  Supplementary Data 1
Genes (1529): AAAS, AARS1, AATF, ABCD1, ABCD3, ABCE1, ABCF1, ABCF2, ABLIM1, ACACA, ACADM, ACADVL, ACBD5, ACIN1, ACLY, ACOT9, ACP1, ACSL3, ACSL4, ACTB, ACTBL2, ACTG1, ACTG2, ACTL6A, ACTN1, ACTN4, ADAR, ADARB2, AFAP1, AFF1, AFF4, AFG2A, AFG2B, AFG3L2, AGO1, AGO2, AGO3, AGPS, AHCTF1, AHCY, AHCYL1, AHNAK, AHNAK2, AIMP2, AKAP13, AKAP8, ALDH18A1, ALDH3A2, ALDOA, ALPI, ALPP, ALYREF, ANAPC7, ANKFY1, ANKHD1, ANKRD11, ANKRD17, ANLN, ANP32E, ANXA1, ANXA2, ANXA6, AP2B1, AP3B1, AP3B2, AP3D1, AP3M1, AQR, ARAF, ARF3, ARF4, ARHGAP21, ARHGEF1, ARHGEF2, ARL6IP4, ARL8B, ARMCX3, ARPC1B, ASCC2, ASCC3, ASNS, ASPH, ASS1, ATAD1, ATAD2, ATAD3A, ATAD3B, ATIC, ATL3, ATP2A2, ATP5F1A, ATP5F1B, ATP5F1C, ATP5MF-PTCD1, ATP5PO, ATXN10, ATXN2, ATXN2L, AURKA, AURKB, BAG2, BAG3, BAIAP2, BAIAP2L1, BANF1, BAZ1B, BCAS2, BCLAF1, BLM, BMS1, BOP1, BRD2, BRD3, BRD4, BRIX1, BUB3, BZW1, C12orf43, C1QBP, C8orf33, CACTIN, CAD, CALR, CAMK2D, CAMK2G, CANX, CAPRIN1, CAPZA1, CAPZA2, CAPZB, CASC3, CAT, CBX3, CBX5, CBX8, CC2D1A, CCAR1, CCAR2, CCDC137, CCDC47, CCDC6, CCDC77, CCNT1, CCT2, CCT3, CCT4, CCT5, CCT6A, CCT7, CCT8, CD2BP2, CD55, CD59, CDC27, CDC5L, CDC73, CDK1, CDK11A, CDK11B, CDK2, CDK5, CDK9, CDKN2A, CDKN2AIP, CEBPZ, CELF1, CENPB, CENPF, CEP131, CEP170, CEP55, CFL1, CFL2, CHCHD3, CHD1, CHD1L, CHD2, CHD3, CHD4, CHD8, CHD9, CHERP, CHUK, CIT, CKAP4, CKAP5, CLASP1, CLASP2, CLK3, CLNS1A, CLPB, CLPX, CLTC, CLUH, CMAS, CMTR1, CNOT1, CNOT12, CNOT2, CNOT9, CNP, COASY, COBL, COIL, COL12A1, COL4A2, COL5A1, COL5A2, COL7A1, COLGALT1, COMT, COPA, COPB1, COPB2, COPE, COPG1, CORO1B, CORO1C, CPEB2, CPNE1, CPNE3, CPNE8, CPS1, CPSF1, CPSF2, CPSF3, CPSF4, CPSF6, CPSF7, CPT1A, CS, CSDE1, CSE1L, CSNK1A1, CSNK1D, CSNK1E, CSNK2A1, CSNK2A2, CSNK2B, CSTF1, CSTF2, CSTF2T, CSTF3, CTNNA1, CTNND1, CTPS1, CTR9, CTTN, CUL4A, CUX1, CWC22, CYB5R1, CYB5R3, CYC1, CYFIP1, DAP3, DARS1, DARS2, DAZAP1, DBN1, DBT, DCAF13, DCP1A, DDB1, DDOST, DDX1, DDX10, DDX17, DDX18, DDX20, DDX21, DDX23, DDX24, DDX27, DDX31, DDX39A, DDX39B, DDX3X, DDX41, DDX42, DDX46, DDX47, DDX5, DDX50, DDX51, DDX52, DDX54, DDX55, DDX56, DDX6, DDX60, DECR2, DEK, DHX15, DHX16, DHX29, DHX30, DHX33, DHX36, DHX37, DHX38, DHX57, DHX8, DHX9, DIDO1, DIP2B, DIS3, DKC1, DLAT, DLG5, DLST, DMD, DNAAF5, DNAJA1, DNAJA2, DNAJA3, DNAJB1, DNAJB11, DNAJB13, DNAJB4, DNAJC10, DNAJC11, DNAJC13, DNAJC7, DNAJC9, DNM1L, DNM2, DNMT1, DNTTIP2, DOCK7, DRG1, DSG2, DSP, DSTN, DTX3L, DYNC1H1, DYNLL1, DYNLL2, EBNA1BP2, ECHS1, ECI2, EDC3, EDC4, EEF1A1, EEF1A2, EEF1B2, EEF1D, EEF1E1, EEF1G, EEF2, EFHD2, EFTUD2, EIF2A, EIF2AK2, EIF2D, EIF2S1, EIF2S2, EIF2S3, EIF3A, EIF3B, EIF3C, EIF3D, EIF3E, EIF3F, EIF3G, EIF3H, EIF3I, EIF3K, EIF3L, EIF3M, EIF4A1, EIF4A2, EIF4A3, EIF4B, EIF4E, EIF4G1, EIF4G2, EIF4G3, EIF5A, EIF5B, EIF6, ELAVL1, ELOA, ELOB, ELOC, ELP1, EMD, EMG1, ENO1, EPPK1, EPRS1, ERC1, ERCC2, ERCC3, ERGIC1, ERLIN1, ERLIN2, ESF1, ESYT1, ESYT2, ETFA, ETFB, EVPL, EWSR1, EXOSC1, EXOSC10, EXOSC2, EXOSC3, EXOSC6, EXOSC7, F2, FAF2, FAM120A, FAM120C, FAM133B, FAM91A1, FAR1, FARSA, FARSB, FASN, FBL, FBXO11, FDFT1, FEN1, FHL2, FIP1L1, FKBP4, FKBP8, FLII, FLNA, FLNB, FLOT1, FMR1, FNBP4, FNDC3A, FNDC3B, FOLR1, FSCN1, FTSJ3, FUBP1, FUBP3, FUS, FXR1, FXR2, FYN, G3BP1, G3BP2, G6PD, GALNT2, GANAB, GAPDH, GAPVD1, GAR1, GARS1, GART, GCN1, GEMIN2, GEMIN4, GEMIN5, GET3, GFAP, GFPT1, GIGYF2, GLG1, GLUD1, GLYR1, GMPS, GNAI1, GNAI2, GNAI3, GNAS, GNB1, GNB2, GNL2, GNL3, GNL3L, GOLGA2, GPATCH4, GPATCH8, GPD2, GPKOW, GPRC5A, GRSF1, GRWD1, GSDME, GSN, GSPT1, GSTK1, GTF2H1, GTF2H2C, GTF2I, GTF3C1, GTF3C4, GTPBP4, H1-2, H1-4, H2AC1, H2AC20, H2AC25, H2AZ2, H2BC18, H2BC21, H3-3A, H3-7, H3C1, H3C15, H4C1, HACD3, HACL1, HADHA, HADHB, HBA1, HBD, HBS1L, HDAC1, HDAC2, HDGFL2, HDLBP, HEATR1, HECTD1, HELZ, HELZ2, HERC2, HERC5, HLTF, HMGB1, HNRNPA0, HNRNPA1, HNRNPA2B1, HNRNPA3, HNRNPAB, HNRNPC, HNRNPD, HNRNPDL, HNRNPF, HNRNPH1, HNRNPH2, HNRNPH3, HNRNPK, HNRNPL, HNRNPLL, HNRNPM, HNRNPR, HNRNPU, HNRNPUL1, HNRNPUL2, HP1BP3, HS2ST1, HSD17B10, HSD17B12, HSD17B4, HSDL2, HSP90AA1, HSP90AB1, HSP90B1, HSPA1B, HSPA5, HSPA8, HSPA9, HSPB1, HSPD1, HSPH1, HYOU1, IARS1, IARS2, IBTK, IDH3A, IDH3B, IFI16, IFIT1, IFIT2, IFIT3, IGF2BP1, IGF2BP2, IGF2BP3, IGHMBP2, IK, ILF2, ILF3, ILK, IMMT, IMP3, IMP4, IMPDH2, INF2, INPPL1, INTS3, IPO4, IPO5, IPO7, IQGAP1, IQGAP3, ISG20L2, ITPR1, ITPR2, ITPR3, ITPRID2, IWS1, JMJD6, JUP, KARS1, KDM1A, KHDRBS1, KHSRP, KIAA1671, KIDINS220, KIF14, KIF20A, KIF23, KIF2A, KIF2C, KIF4A, KIF5B, KLC4, KNOP1, KPNA1, KPNA2, KPNA3, KPNA6, KPNB1, KRI1, KRR1, KRT1, KRT10, KRT13, KRT14, KRT16, KRT17, KRT18, KRT2, KRT5, KRT6A, KRT7, KRT8, KRT80, KRT9, KYNU, LACTB, LARP1, LARP1B, LARP4, LARP4B, LARS1, LAS1L, LASP1, LDHA, LENG8, LEO1, LGALS1, LIG3, LIMA1, LIMCH1, LMNA, LMNB1, LMNB2, LMO7, LONP1, LONP2, LPL, LPP, LRPPRC, LRRC47, LRRC59, LSM12, LSM14A, LUC7L, LUC7L2, LUZP1, LYN, MACF1, MACROH2A1, MAGOH, MAGOHB, MAK16, MAN1B1, MAP4, MAP4K4, MAP7, MAP7D1, MAPRE1, MARF1, MARK2, MARK3, MARS1, MAT2A, MATR3, MBNL1, MCM2, MCM3, MCM4, MCM5, MCM6, MCM7, MCRIP2, MDC1, MEPCE, METTL13, MGST1, MGST3, MID1, MINK1, MIOS, MISP, MKI67, MLF2, MLLT1, MMS19, MOCOS, MOGS, MOV10, MPHOSPH10, MPRIP, MRE11, MRPL15, MRPL24, MRPL38, MRPL39, MRPL4, MRPL44, MRPL47, MRPL50, MRPS16, MRPS17, MRPS18A, MRPS18B, MRPS2, MRPS22, MRPS25, MRPS26, MRPS27, MRPS31, MRPS34, MRPS35, MRPS5, MRPS7, MRPS9, MRTO4, MSH2, MSH6, MSI2, MTA2, MTARC1, MTARC2, MTCH1, MTCH2, MTCL1, MTHFD1, MTHFD1L, MTHFD2, MTIF2, MTPAP, MTREX, MTX2, MVP, MYBBP1A, MYCBP2, MYH10, MYH14, MYH9, MYL12B, MYL6, MYL6B, MYO18A, MYO1B, MYO1C, MYO1E, MYO5A, MYO5C, MYO6, MYOF, MYPN, NACA, NAP1L1, NAP1L4, NAT10, NAV1, NBN, NCAPD2, NCBP1, NCKAP1, NCOA5, NDUFA10, NDUFA9, NDUFS2, NF1, NFIC, NFKB2, NFS1, NFX1, NFXL1, NGDN, NHP2, NIFK, NIP7, NIPBL, NIPSNAP1, NKAP, NKRF, NMD3, NME1, NMNAT1, NOB1, NOC2L, NOC3L, NOC4L, NOL10, NOL11, NOL6, NOL8, NOLC1, NOM1, NONO, NOP14, NOP16, NOP2, NOP56, NOP58, NPM1, NPM3, NSA2, NSMCE4A, NSUN2, NSUN5, NTMT1, NTPCR, NUCLEOLIN, NUDT21, NUFIP2, NUMA1, NUP107, NUP133, NUP153, NUP155, NUP160, NUP188, NUP205, NUP210, NUP214, NUP35, NUP62, NUP85, NUP88, NUP93, NUP98, NVL, NXF1, OAS3, OASL, OAT, OGDH, OGT, OSBPL8, OTUD4, OXSR1, P4HA1, P4HB, PA2G4, PABPC1, PABPC3, PABPC4, PACSIN3, PAF1, PAICS, PAIP1, PAK1IP1, PALLD, PALM2AKAP2, PARD3, PARP1, PARP12, PARP14, PARP2, PARP9, PATL1, PAXBP1, PBRM1, PC, PCBP1, PCBP2, PCBP3, PCF11, PCID2, PCM1, PDCD11, PDCD4, PDCD6, PDCD6IP, PDE3A, PDHA1, PDHB, PDLIM5, PDLIM7, PDS5A, PDS5B, PDXDC1, PEG10, PELO, PELP1, PES1, PEX14, PFKL, PFKM, PFKP, PFN1, PFN2, PGAM5, PGK1, PGRMC1, PHB1, PHB2, PHF3, PHGDH, PIK3C2A, PIK3R4, PKM, PKN2, PKP2, PKP3, PLEC, PLEKHA5, PLEKHG3, PLK1, PLOD1, PLOD2, PLOD3, PLRG1, PNISR, PNN, PNPT1, POGZ, POLDIP2, POLDIP3, POLR1A, POLR2A, POLR2B, POLRMT, POP1, POR, PPA1, PPAN-P2RY11, PPFIA1, PPFIBP1, PPIA, PPIB, PPIL1, PPL, PPP1CA, PPP1CB, PPP1CC, PPP1R10, PPP1R12A, PPP1R13L, PPP1R9B, PPP2CB, PPP2R1A, PPP2R2A, PPP6C, PRC1, PRDX1, PRDX4, PRDX5, PRDX6, PRKAA1, PRKAR2A, PRKCA, PRKCI, PRKDC, PRKRA, PRMT1, PRMT5, PRORP, PRP4K, PRPF19, PRPF4, PRPF40A, PRPF6, PRPF8, PRPH, PRPS1, PRPS2, PRRC2A, PRRC2B, PRRC2C, PRSS23, PRSS56, PSMA5, PSMA7, PSMC1, PSMC2, PSMC3, PSMC4, PSMC5, PSMC6, PSMD1, PSMD11, PSMD12, PSMD13, PSMD14, PSMD2, PSMD3, PSMD6, PSMD7, PSPC1, PTBP1, PTBP3, PTCD3, PTDSS1, PTGES3, PTK2, PTPN1, PTPN2, PTRH2, PUF60, PUM1, PUM2, PUM3, PWP1, PWP2, PXDN, PYCR3, QARS1, RAB10, RAB11B, RAB1A, RAB1B, RAB2A, RAB5A, RAB5B, RAB5C, RAB7A, RAC1, RACGAP1, RACK1, RAD21, RAD50, RAE1, RAI14, RALY, RAN, RANBP2, RANGAP1, RARS1, RAVER1, RBBP4, RBBP6, RBBP7, RBM10, RBM12B, RBM14, RBM15, RBM15B, RBM17, RBM19, RBM25, RBM26, RBM27, RBM28, RBM39, RBM4, RBM47, RBM8A, RBMS1, RBMS2, RBMX, RBMXL1, RBPMS, RCC1, RCC2, RCL1, RDH11, RECQL, REXO4, RFC1, RFC2, RFC3, RFC4, RFC5, RHOA, RHOG, RICTOR, RIMOC1, RIOK1, RIOK2, RIOX1, RMI1, RNF213, RNF214, RNH1, RNPS1, RP9, RPA1, RPA2, RPA3, RPF2, RPL10, RPL10A, RPL11, RPL12, RPL13, RPL13A, RPL14, RPL15, RPL17, RPL18, RPL18A, RPL21, RPL22, RPL23, RPL23A, RPL24, RPL27, RPL27A, RPL28, RPL3, RPL30, RPL31, RPL32, RPL36, RPL37A, RPL38, RPL39, RPL4, RPL5, RPL6, RPL7, RPL7A, RPL7L1, RPL8, RPL9, RPLP0, RPLP1, RPLP2, RPN1, RPN2, RPP30, RPP40, RPS10, RPS11, RPS12, RPS13, RPS14, RPS15, RPS15A, RPS16, RPS18, RPS19, RPS2, RPS20, RPS21, RPS23, RPS24, RPS26, RPS27, RPS27A, RPS27L, RPS28, RPS3, RPS3A, RPS4X, RPS5, RPS6, RPS6KA1, RPS6KA3, RPS7, RPS8, RPS9, RPSA, RRBP1, RRM1, RRP1, RRP12, RRP15, RRP1B, RRP7A, RRP8, RRP9, RRS1, RSL1D1, RSRC1, RSRC2, RTCB, RTF1, RTRAF, RUVBL1, RUVBL2, S100A10, S100A4, SACK1A, SACK1H, SAFB, SAFB2, SAMM50, SAP18, SAR1A, SARS1, SARS2, SART1, SART3, SCAF11, SCRIB, SDHA, SEC13, SEC16A, SEC22B, SEC23A, SEC23B, SEC24A, SEC24C, SEC31A, SEH1L, SEMA3B, SEPTIN11, SEPTIN2, SEPTIN7, SEPTIN9, SERBP1, SERPINH1, SF1, SF3A3, SF3B1, SF3B2, SF3B3, SF3B4, SF3B5, SFPQ, SH3BP4, SHCBP1, SHMT2, SKIC2, SKIC3, SKIC8, SLC25A1, SLC25A10, SLC25A11, SLC25A12, SLC25A13, SLC25A22, SLC25A24, SLC25A3, SLC25A5, SLC25A6, SLC27A4, SLFN5, SLTM, SMAD2, SMARCA1, SMARCA4, SMARCA5, SMARCAL1, SMC1A, SMC2, SMC3, SMC4, SMC5, SMC6, SMCHD1, SMG8, SMN1, SMU1, SND1, SNRNP200, SNRNP40, SNRNP70, SNRPA, SNRPA1, SNRPB, SNRPD1, SNRPD2, SNRPD3, SNU13, SNW1, SNX27, SNX9, SON, SORBS2, SPAG5, SPAST, SPATS2, SPECC1, SPECC1L, SPOUT1, SPTAN1, SPTBN1, SPTBN2, SPTY2D1, SQSTM1, SRI, SRM, SRP14, SRP68, SRP72, SRPK1, SRPK2, SRPRA, SRPRB, SRRM1, SRRM2, SRRT, SRSF1, SRSF10, SRSF11, SRSF2, SRSF3, SRSF4, SRSF5, SRSF6, SRSF7, SRSF9, SSBP1, SSR1, SSRP1, STAG1, STAG2, STAT3, STAU2, STEAP4, STIP1, STOM, STOML2, STRAP, STRBP, STT3B, STUB1, SUB1, SUGP2, SUGT1, SUN1, SUPT16H, SUPT5H, SURF6, SVIL, SYNCRIP, SYNM, SYNPO, TAF15, TANC1, TARBP2, TARDBP, TARS1, TBL2, TBL3, TCERG1, TCOF1, TCP1, TDRD3, TECR, TES, TFAP2A, TFB1M, TFG, TFIP11, TFRC, TGM2, THOC1, THOC2, THOC3, THOC5, THOC6, THOC7, THRAP3, TIAL1, TJP1, TJP2, TM9SF3, TMEM33, TMEM43, TMOD3, TMPO, TNPO1, TNPO3, TNRC6A, TNRC6B, TNS3, TOE1, TOMM40, TOMM70, TOP1, TOP2A, TOP2B, TOP3A, TOP3B, TOPBP1, TOR1AIP1, TPM1, TPM3, TPM4, TPR, TPX2, TRA2A, TRA2B, TRAF2, TRAP1, TRIM25, TRIM26, TRIM27, TRIM28, TRIM32, TRIM47, TRIM56, TRIO, TRIP12, TRIP13, TRIP4, TRIP6, TRMT10C, TRMT112, TRMT1L, TRRAP, TSLIG3A, TSLIG3B, TSR1, TTF1, TTLL12, TUBA1A, TUBA1C, TUBA4A, TUBA8, TUBAL3, TUBB, TUBB2A, TUBB3, TUBB4A, TUBB4B, TUBB6, TUBG1, TUBGCP2, TUFM, TWNK, TXLNA, TXLNG, U2AF1, U2AF2, U2SURP, UBA1, UBAP2, UBAP2L, UBR4, UBTF, UBXN1, UGDH, UHRF1, UNC45A, UPF1, UPF2, UPF3B, UQCRC2, URB1, URB2, USP10, USP36, USP7, USP9X, USP9Y, UTP14A, UTP15, UTP18, UTP20, UTP25, UTP4, UTP6, VAPA, VARS1, VCP, VDAC1, VDAC2, VDAC3, VIM, VIRMA, VPS26A, VPS29, VPS35, VPS4A, VRK2, VTN, WAPL, WDR11, WDR12, WDR3, WDR33, WDR36, WDR43, WDR46, WDR6, WDR70, WDR74, WDR75, WDR77, WDR82, WRN, XPO1, XPO5, XPOT, XRCC1, XRCC5, XRCC6, XRN1, XRN2, YARS1, YARS2, YBX1, YBX3, YES1, YLPM1, YTHDC1, YTHDC2, YTHDF1, YTHDF2, YTHDF3, YWHAE, YWHAG, YWHAQ, YWHAZ, ZC3H11A, ZC3H18, ZC3H4, ZC3H7A, ZC3H7B, ZC3HAV1, ZCCHC17, ZCCHC3, ZFC3H1, ZFR, ZNF207, ZNF326, ZNF512, ZNF598, ZNF638, ZNFX1, ZRANB2

Column: 41467_2022_33079_MOESM5_ESM.xlsx-S_Fig_6f-Unnamed_0
Genes (12): EIF3A, EIF3B, EIF3C, EIF3D, EIF3E, EIF3F, EIF3G, EIF3H, EIF3I, EIF3K, EIF3L, EIF3M
